Paper: PMC8607722 (part 13 of 20)
Source: Rummagene, which extracts columns of genes from supplementary tables. Genes are given as human symbols even where the study used another organism, and not in the table's order.

Column: 40246_2021_368_MOESM3_ESM.xlsx-DE-MTG-Unnamed_14
Caption: We have used single-cell RNAseq data from **3**  Additional file 3. Supplementary Tables - 4, 10, 13, 14, 17, 18, 19
Genes (1158): AACS, ABAT, ABCA10, ABCC1, ABI1, ABI2, ABTB3, ACADL, ACADVL, ACSL3, ACSL6, ACTB, ACTN2, ACTR2, ADAM22, ADAMTS3, ADARB2, ADCY8, ADCYAP1R1, ADD3, ADGRB1, ADGRB3, ADGRV1, ADRA1A, ADRA1D, ADRB1, AFF1, AFF2, AHCYL1, AHI1, AK5, AKAP13, AKAP9, AKT3, ALCAM, ALK, ANKFY1, ANKH, ANKRD17, ANKRD18A, ANKRD18B, ANKRD24, ANKRD26, ANKRD29, ANKRD33B, ANKRD36B, ANKRD55, ANKRD6, ANKS1A, ANKS1B, ANO1, ANO3, ANOS1, ANXA5, AOPEP, AP1S2, APLP2, APMAP, APOD, APP, AQP4, ARAP2, ARFGEF3, ARHGAP18, ARHGAP20, ARHGAP26, ARHGAP29, ARHGAP32, ARHGAP42, ARHGEF28, ARHGEF3, ARID5B, ARL4A, ARL4C, ARL6IP1, ARL6IP5, ARMH4, ARNT2, ARPP19, ARPP21, ASAH1, ASCL1, ASPH, ASTN1, ASTN2, ATP11C, ATP1A3, ATP1B1, ATP1B2, ATP2B2, ATP6AP1, ATP6AP2, ATP6V0C, ATP6V0E2, ATP6V1G2, ATP8A1, ATRNL1, ATXN7, AVPR1A, B2M, B3GALNT1, B3GALT1, B3GALT2, B3GLCT, B4GAT1, BAIAP2, BASP1, BBS2, BCL11B, BCL6, BDP1, BLTP1, BMP2, BMP6, BPNT2, BRINP1, BRINP2, BRINP3, BTBD10, BTBD3, BTBD8, C11orf87, C1orf115, C2orf72, C8orf34, CA10, CA11, CAB39, CABP1, CACNA1B, CACNA1E, CACNA1G, CACNA2D1, CACNB3, CACNG8, CADM1, CADM2, CADPS2, CALB1, CALD1, CALM2, CALR, CALY, CAMK1D, CAMK2A, CAMK2D, CAMK2N1, CAMKK1, CAMKK2, CAMKV, CANX, CAPRIN2, CAPS2, CARMIL1, CASD1, CATSPER2, CBLN2, CBLN4, CCDC144A, CCDC152, CCDC25, CCDC85A, CCNH, CCNI, CCPG1, CCSER2, CD200, CD47, CD59, CD81, CDC40, CDC42BPA, CDC5L, CDH10, CDH12, CDH13, CDH18, CDH7, CDH8, CDK6, CDO1, CDS2, CEBPG, CELF2, CEMIP, CEMIP2, CEP152, CEP162, CERS6, CFAP221, CFAP44, CFAP46, CHD3, CHD4, CHGA, CHGB, CHKA, CHL1, CHN1, CHRM3, CHRNA4, CHST11, CHST15, CIT, CKMT1B, CLASP1, CLCN3, CLK4, CLSTN1, CLU, CMC2, CMYA5, CNKSR2, CNR1, CNTN1, CNTN2, CNTN3, CNTN5, CNTNAP2, CNTNAP4, CNTRL, COBLL1, COL11A1, COL12A1, COL16A1, COL18A1, COL19A1, COL21A1, COL24A1, COL25A1, COL4A2, COL5A2, COL5A3, COL6A1, COLQ, COPG2, CORO2B, CORT, COXFA4, CPE, CPEB4, CPLANE1, CPLX3, CPNE4, CPNE5, CPNE7, CPNE8, CPNE9, CRACD, CRACDL, CREG2, CRIP2, CRTAC1, CRYM, CSGALNACT1, CSMD1, CSMD3, CTBP2, CTNNAL1, CTSB, CTSD, CUTA, CUX2, CXADR, CXCL14, DAAM1, DAB1, DACH2, DAPK1, DCC, DCLK1, DDAH1, DDR1, DDR2, DDX5, DECR1, DGKE, DGKG, DIPK2A, DIRAS2, DKK3, DLG1, DLG2, DLGAP2, DLX1, DLX6, DMD, DNAAF1, DNAAF11, DNAH7, DNAJC10, DNAJC12, DNAJC21, DNER, DNM1, DOCK10, DOCK4, DOCK9, DPP10, DPP6, DPYD, DRC11, DSCAM, DSCAML1, DST, DTNA, DYNC2H1, DYNC2I1, DZIP3, EDIL3, EDRF1, EFHC1, EFHD2, EGFR, EGR3, ELL2, ELMO1, EMC2, EMC7, EML6, ENC1, ENTPD3, EPB41, EPB41L2, EPHA4, EPHA6, ERBB4, ERC1, ETV5, EVI5, EXOC6, EYA4, FADS3, FAIM2, FAM107A, FAM110B, FAM135B, FAM13A, FAM171A1, FAM184A, FAM227A, FASTKD1, FASTKD2, FAT1, FAT3, FBXO32, FBXW7, FCHO2, FGF12, FGF13, FGF14, FGFR1OP2, FGFR2, FHL1, FLRT1, FLRT2, FLRT3, FMN1, FMNL2, FNBP1L, FOCAD, FOXN2, FOXP1, FOXP2, FOXRED2, FRAS1, FREM1, FREM3, FRMD6, FSTL5, FTH1, FUT9, FXYD5, FXYD6, FYRD1, GAB1, GABBR1, GABBR2, GABRA1, GABRA2, GABRA5, GABRB1, GABRB2, GABRG1, GAD1, GAD2, GALNTL6, GAP43, GASK1B, GCNT2, GET1, GIT2, GLG1, GLRA2, GLS, GNAL, GNAQ, GNAS, GOLGA7B, GOLT1B, GPATCH2, GPC6, GPM6A, GPM6B, GPR12, GPR137C, GPR158, GPR161, GRAMD1C, GRAMD2B, GREB1L, GRIA2, GRIA4, GRIK1, GRIK2, GRIK3, GRIN2A, GRIN2D, GRIN3A, GRIP1, GRIP2, GRK3, GRM1, GRM3, GRM8, GSAP, GSDMB, GTF3A, GTF3C6, GUCY1A2, GULP1, HACD3, HACE1, HAPLN1, HDAC1, HDAC9, HECTD2, HHATL, HIGD1A, HLA-A, HMGB1, HMGN3, HNRNPU, HOMER1, HOMER2, HOPX, HRH2, HS3ST5, HS6ST3, HSP90AA1, HSP90AB1, HSP90B1, HSPA12A, HSPA13, HSPA5, HSPA8, IARS2, ICA1L, IFRD1, IFT57, IGF1, IGFBP3, IGL, IGSF21, IGSF3, IGSF9B, IL1RAP, IL1RAPL1, IL6ST, INPP4A, INPP4B, INTS10, IPCEF1, IPO5, IRAG2, IRF2BP2, ITGB8, ITM2B, ITPR1, ITPR2, IVD, JAM2, KALRN, KATNAL1, KAZN, KBTBD11, KCNA1, KCNA2, KCNAB1, KCNC2, KCNH1, KCNH3, KCNIP1, KCNIP4, KCNJ2, KCNK1, KCNK3, KCNMA1, KCNMB2, KCNT2, KCNV1, KHDRBS2, KHDRBS3, KIAA0930, KIDINS220, KIF1A, KIT, KLF12, KLF9, KLHL2, KLHL32, KLHL5, KMO, KMT2C, KPNA1, KSR2, L1CAM, L3HYPDH, LAMA3, LAMB1, LAMP5, LAPTM4B, LCA5, LDB2, LDLRAD4, LGALS3BP, LGALS8, LGI4, LHFPL6, LIMCH1, LIN7A, LINGO1, LMF1, LMO3, LMO4, LPIN2, LRATD1, LRP12, LRP1B, LRRC28, LRRC39, LRRC8B, LRRIQ1, LRRK2, LRRN3, LRRTM1, LRRTM4, LSAMP, LUZP1, LY6H, LYNX1, LYPD5, LYPD6B, LYST, LZTS3, MACF1, MACIR, MAGEH1, MAGI3, MAL2, MAN1A1, MAN1A2, MAN2A1, MAP3K2, MAP3K5, MAP4K3, MAP4K4, MAP4K5, MAP6, MAPK10, MARCKS, MARCKSL1, MAST3, MAST4, MBD4, MBNL2, MBP, MCTP1, MCUB, MDGA2, MED12L, MEF2A, MEGF11, MEIS2, MEIS3, METAP1D, METTL25, MGAT4A, MGAT4C, MICAL2, MICU1, MIS18BP1, MKLN1, MKNK1, MLIP, MMP16, MMS19, MNAT1, MOBP, MOK, MPPED1, MPPED2, MRPS6, MRTFB, MSI2, MT-CO1, MT-CO2, MT-CO3, MT-CYB, MT-ND1, MT-ND2, MT-ND4, MT-ND5, MT3, MTR, MTSS1, MTUS1, MXI1, MYDGF, MYH10, MYH11, MYH9, MYLIP, MYO16, MYO1B, MYO5C, MYO6, MYSM1, NAA25, NAB1, NAGPA, NAP1L3, NAPEPLD, NAV3, NBN, NCALD, NCAM2, NDFIP1, NDFIP2, NDNF, NDST3, NDUFA10, NDUFB8, NEBL, NECAB1, NECAB2, NECTIN3, NEFL, NEFM, NELL1, NELL2, NEUROD6, NFIA, NFIB, NGEF, NIN, NINL, NIPAL2, NIPAL3, NISCH, NLGN4Y, NLK, NMBR, NNAT, NOVA1, NOXA1, NPHP1, NPNT, NPTX1, NPTX2, NPTXR, NPY, NPY1R, NR2E1, NR2F2, NR3C1, NR4A2, NREP, NRG3, NRGN, NRIP3, NSG1, NSG2, NTN4, NTNG1, NTRK2, NTRK3, NUAK1, NWD2, NXPH1, NXPH2, NYAP2, ODF2L, OGA, OLFM1, OLFM3, ONECUT2, OPCML, OPN5, OPRM1, OR14I1, OS9, OSTM1, OTOGL, OXR1, P2RX7, PAK1, PAK5, PALM2AKAP2, PAM, PAN3, PAPSS2, PARM1, PCBP4, PCDH10, PCDH11X, PCDH17, PCDH18, PCDH20, PCDH7, PCDH9, PCP4, PCP4L1, PCSK1, PCSK1N, PCSK2, PCYOX1, PDE1A, PDE2A, PDE4B, PDE4D, PDGFD, PDGFRB, PDIA3, PDK3, PDP1, PDS5B, PDSS1, PEAK1, PEG3, PFKFB3, PFN2, PGAP1, PGBD5, PGM2L1, PGRMC1, PHACTR1, PHF14, PHF20L1, PHLDB2, PHLPP2, PHYHIP, PHYHIPL, PI4KA, PIK3C3, PIK3R1, PIK3R3, PIP4K2A, PIP4K2C, PIP5K1B, PKD1, PKD2, PLCH1, PLCXD3, PLD3, PLD5, PLEC, PLEKHA5, PLEKHH2, PLOD2, PLPPR4, PLPPR5, PLXNA1, PLXNA2, PLXNA4, PLXNC1, PMEPA1, PMPCB, PNMA8A, PNOC, PODXL2, POPDC3, PPARGC1A, PPFIA2, PPFIA4, PPFIBP1, PPIB, PPIP5K2, PPP1R12A, PPP1R16B, PPP1R21, PPP3CA, PPP4R4, PRAF2, PREX2, PRKAG2, PRKCB, PRKD1, PRNP, PROX1, PRP4K, PSAP, PSD3, PSMD7, PSRC1, PTCHD1, PTCHD4, PTER, PTK2, PTK2B, PTPDC1, PTPN14, PTPN2, PTPRB, PTPRD, PTPRG, PTPRK, PTPRM, PTPRO, PTPRR, PTPRS, PTPRT, PTPRZ1, PTTG1, QKI, R3HDM1, RAB15, RAB3B, RAB3C, RAB3IP, RAB40B, RABAC1, RAD21, RALYL, RANGAP1, RAP1GAP, RAP2A, RAPGEF2, RAPGEF5, RAPGEF6, RAPH1, RASA1, RASA2, RASAL1, RASGRF1, RASGRF2, RASSF8, RBFOX1, RBM25, RBM26, RBM33, RBMS3, RCN2, RCOR3, RDX, REEP5, RELCH, RELN, REPS1, RFTN1, RGMB, RGS12, RGS4, RGS6, RHBDD2, RICTOR, RIMBP2, RIPOR2, RNF144A, RNF19A, RNF213, RNPC3, ROBO1, ROBO2, ROCK2, RORB, RPGRIP1L, RPH3A, RPS6KC1, RSRP1, RTN1, RTN3, RUNX1T1, RXFP1, RYR2, RYR3, SANBR, SARAF, SASH1, SAT1, SATB1, SATB2, SCAI, SCAMP1, SCARA3, SCD5, SCG2, SCG3, SCG5, SCHIP1, SCN2B, SCN8A, SCPEP1, SCRG1, SEC14L2, SEC14L5, SEC24D, SEC61G, SEC62, SELENOK, SELENOM, SEMA3E, SEMA4G, SEMA6A, SERINC1, SERPINE2, SERPINI1, SERTM1, SEZ6L, SEZ6L2, SF3B1, SFRP1, SGK1, SGSM1, SH3GL2, SHISA9, SIDT1, SIPA1L2, SIRPA, SKIL, SLC10A4, SLC15A2, SLC16A2, SLC17A6, SLC17A7, SLC1A1, SLC20A1, SLC22A17, SLC24A2, SLC25A27, SLC30A3, SLC32A1, SLC35F1, SLC36A1, SLC37A3, SLC38A1, SLC38A11, SLC38A6, SLC39A6, SLC44A1, SLC4A7, SLC4A8, SLC5A3, SLC60A1, SLC6A1, SLC6A7, SLC7A14, SLC9A7, SLC9A9, SLCO3A1, SLF1, SLIT1, SLIT2, SLITRK2, SMAD3, SMAP2, SMARCA1, SMC6, SMG1, SMIM43, SNAP25, SNCA, SNCAIP, SNTB2, SNTG1, SNX9, SOHLH1, SORBS1, SORBS2, SORCS1, SORCS3, SORL1, SOX2, SOX4, SOX6, SPARC, SPARCL1, SPCS1, SPEF2, SPHKAP, SPINT2, SPOCK1, SPOCK3, SPPL3, SPRY2, SRM, SRPK1, SRRM2, SRRM4, SRSF11, SST, SSTR1, SSX2IP, ST3GAL6, ST6GALNAC5, ST8SIA1, STAMBPL1, STARD13, STARD4, STAT6, STK38L, STMN2, STRBP, STT3B, STX1A, STXBP3, STXBP5, STXBP5L, SUGP2, SULF2, SUSD5, SV2A, SV2B, SV2C, SYBU, SYNDIG1, SYNGR3, SYNJ2, SYNM, SYNPR, SYT11, SYT13, SYT17, SYT4, SYT7, SYTL2, SYTL5, TACC1, TAFA1, TAFA2, TANC2, TBC1D1, TBR1, TCERG1, TCF4, TCIM, TDRP, TERF2IP, TESC, TESPA1, TGOLN2, TIMP2, TJP1, TLE2, TLE4, TLN2, TM6SF1, TMBIM4, TMBIM6, TMCO1, TMED10, TMEM130, TMEM132B, TMEM147, TMEM176B, TMEM178A, TMEM196, TMEM47, TMEM50B, TMEM59, TMEM59L, TMEM67, TMEM9, TMSB10, TMX3, TMX4, TNIK, TNNT2, TNPO1, TOX, TOX2, TOX3, TPD52, TPD52L1, TRHDE, TRIM36, TRIM9, TRIO, TRPC3, TRPM3, TSHZ2, TSPAN13, TSPAN3, TSPAN7, TSPOAP1, TTLL7, TTYH1, TUBA1B, TUSC3, TUT4, TXNDC16, TYRO3, UBE2E2, UCHL1, UGP2, UNC13B, UNC13C, UNC5A, UNC5D, UNC80, USP11, USP25, USP45, UTRN, VCF1, VGF, VIPR1, VLDLR, VMA21, VOPP1, VPS13A, VRK1, VSNL1, VSTM2A, VWA3A, VWC2, VWC2L, WASF1, WDFY2, WDPCP, WDR17, WDR19, WLS, XBP1, XKR4, XRCC5, XYLT1, YWHAH, YWHAZ, ZBBX, ZBTB16, ZBTB18, ZC2HC1A, ZCCHC12, ZDHHC11, ZDHHC23, ZFAND5, ZFC3H1, ZFYVE16, ZMAT1, ZMAT4, ZNF365, ZNF385D, ZNF449, ZNF536, ZNF706, ZNF804A, ZYX

Column: 40246_2021_368_MOESM3_ESM.xlsx-DE-MTG-Unnamed_15
Caption: We have used single-cell RNAseq data from **3**  Additional file 3. Supplementary Tables - 4, 10, 13, 14, 17, 18, 19
Genes (990): ABI1, ABI2, ABLIM1, ACTN1, ACTN2, ADAM11, ADAM22, ADAMTS3, ADARB2, ADCY2, ADCYAP1R1, ADD3, ADGRB2, ADGRB3, ADGRG6, ADGRL2, ADGRL3, ADGRV1, AFF1, AGAP1, AGBL4, AJAP1, AK5, AKT3, ALDOC, ALK, AMPH, ANKH, ANKRD13A, ANKRD18A, ANKRD18B, ANKRD29, ANKRD33B, ANKRD44, ANKRD55, ANO1, ANO3, ANO4, ANXA11, ANXA5, AOPEP, AP1S2, APBA2, APLP2, APOD, APP, ARAP2, ARG2, ARHGAP18, ARHGAP20, ARHGAP21, ARHGAP26, ARHGAP32, ARHGEF3, ARID5B, ARL4A, ARL4C, ARL6IP1, ARL6IP5, ARMH4, ARPP19, ARPP21, ARX, ASPH, ASPM, ASS1, ASTN1, ASTN2, ASXL3, ATP11C, ATP13A3, ATP1A1, ATP1A2, ATP1A3, ATP1B1, ATP1B2, ATP2B1, ATP2B2, ATP2B4, ATP2C1, ATP6AP1, ATP6AP2, ATP6V0C, ATP6V0E2, ATP8A1, ATP8A2, ATRNL1, B2M, B3GALT2, B3GLCT, B4GALT6, B4GAT1, BAALC, BACE1, BAIAP2, BAIAP3, BASP1, BCAT1, BCL11A, BCL11B, BDP1, BLTP1, BMP7, BRINP2, BRINP3, BTBD3, BTBD8, C11orf87, C1QTNF7, C1orf115, C2orf80, C8orf34, CA10, CA13, CA2, CA3, CA8, CABP1, CACNA1B, CACNA1C, CACNA1D, CACNA1I, CACNA2D1, CACNA2D3, CACNB2, CACNG3, CADM1, CADM2, CADPS2, CALB1, CALD1, CALY, CAMK1D, CAMK2A, CAMK2D, CAMK2N1, CAMK4, CAMKK1, CAMKK2, CAMKV, CANX, CARMIL1, CASD1, CASK, CBLN2, CBLN4, CC2D2A, CCK, CCNG2, CCT2, CD24, CD99L2, CDC40, CDCA7, CDH10, CDH11, CDH12, CDH13, CDH18, CDH7, CDH8, CDH9, CDHR3, CDK14, CDK6, CDS2, CELF2, CEP112, CEP126, CEP164, CEP97, CFAP221, CFAP44, CHML, CHN1, CHRD, CHRDL1, CHRM3, CHST15, CHST9, CIRBP, CLASP1, CLIP4, CLK4, CMYA5, CNKSR2, CNR1, CNTN3, CNTNAP4, COBLL1, COL11A1, COL12A1, COL14A1, COL16A1, COL18A1, COL19A1, COL21A1, COL24A1, COL25A1, COL4A1, COL4A2, COL4A3, COL4A4, COL5A2, COL5A3, COL6A1, COX7A1, COXFA4, CPE, CPEB2, CPEB4, CPNE4, CPNE6, CPNE8, CPNE9, CRABP1, CRACD, CRACDL, CRB1, CREB5, CREG2, CRIP2, CRTAC1, CRYM, CSGALNACT1, CSMD1, CTBP2, CTNNAL1, CTNND2, CTSB, CTXND1, CUX2, CXXC5, CYFIP2, DAAM1, DACH2, DAPK1, DCLK1, DCX, DDAH1, DDR2, DDRGK1, DENND11, DGKD, DIPK2A, DIRAS2, DLG1, DLG2, DLGAP2, DNAAF11, DNAH6, DNAH7, DNAJC1, DNER, DNM3, DOCK10, DOCK4, DOCK9, DPP10, DPP6, DPYD, DRP2, DSCAML1, DTNA, DUSP4, DYNC1I2, ECE2, EFNA5, EGFL6, EGFR, ELAPOR2, ELL2, EML6, ENC1, ENOX1, ENTPD3, EPB41, EPB41L2, EPDR1, EPHA4, ERBB4, ERC1, ERC2, ETS2, ETV5, EXOC6, EYA4, EZH1, FADS1, FAIM2, FAM110B, FAM13A, FAM13C, FAM174A, FAM227A, FANCL, FAT1, FAT3, FBN2, FBXL7, FBXW7, FCHO2, FDFT1, FGF13, FGF14, FGFR1OP2, FHOD3, FIGN, FLRT3, FNBP1L, FOCAD, FOXP1, FOXP2, FRAS1, FREM2, FRMD6, FRY, FSTL5, FTH1, FXYD6, FZD3, GAB1, GABBR2, GABRA2, GABRB2, GABRD, GABRG1, GAD1, GAD2, GAP43, GAS2, GAS7, GASK1B, GATM, GCA, GDA, GDF11, GIT2, GLB1L3, GLS, GLT8D2, GLUD1, GNAL, GNAQ, GNG2, GNG4, GOLIM4, GPM6B, GPR155, GPR158, GPR161, GPR176, GPRASP1, GRAMD1C, GRB14, GREB1, GRIA1, GRIA4, GRIK1, GRIK2, GRIK3, GRIN2A, GRIN3A, GRIP1, GRIP2, GRK3, GRM1, GRM7, GSDMB, GUCY1A2, GUCY1B1, HACD3, HACE1, HAPLN1, HAPLN4, HDDC2, HECTD2, HECW1, HEG1, HERC1, HLA-A, HMGB1, HMGN1, HMGN3, HOMER1, HOMER2, HOPX, HPCAL1, HRH2, HS6ST3, HSP90AA1, HSPA5, HSPH1, HTR1F, HTRA1, ICA1L, ID2, IFI6, IFT122, IFT57, IGF1, IGSF10, IGSF11, IGSF21, IGSF9B, IL1RAP, IL1RAPL1, IL6ST, INPP4B, INTS10, IPCEF1, IQCK, IRAG2, ITGA6, ITGA8, ITGAV, ITGB5, ITGB8, ITM2B, ITM2C, ITPR1, ITPR2, ITPR3, JAM2, JCAD, JMJD1C, KALRN, KATNAL1, KAZN, KBTBD11, KCNA1, KCNAB1, KCNC1, KCNC2, KCNH3, KCNIP1, KCNIP2, KCNIP4, KCNJ3, KCNK1, KCNMA1, KCNMB4, KCNN2, KCNQ4, KCNQ5, KCNV1, KCTD15, KCTD16, KCTD4, KCTD6, KHDRBS2, KHDRBS3, KIAA0930, KIAA1217, KIAA1549L, KIDINS220, KIF21A, KIRREL1, KIRREL3, KIT, KITLG, KIZ, KLF12, KLF9, KLHL2, LAMP5, LAPTM4B, LARP1B, LDB2, LDLRAD4, LEPROTL1, LGALS3BP, LGI1, LGI4, LHFPL6, LHX6, LIMCH1, LMF1, LMO2, LMO3, LMO7, LPIN1, LRATD1, LRP1B, LRP8, LRRC28, LRRC4C, LRRC7, LRRC8B, LRRIQ1, LRRK2, LSAMP, LTBP1, LUZP2, LY6H, LYPD6, LYST, LZTFL1, MAF, MAFB, MAGED2, MAGI1, MAGI2, MAGI3, MAL2, MAN1A1, MAN1A2, MAN2A1, MAP1LC3B, MAP3K1, MAP6, MAP7D1, MAST3, MBD4, MBNL2, MCTP1, MDGA1, MEF2A, MEIS2, MET, METAP1D, MGAT4A, MGAT4C, MGLL, MICAL2, MIS18BP1, MKNK1, MLIP, MMD, MMP16, MNAT1, MPDZ, MPPED1, MPPED2, MRAP2, MRTFB, MTHFD2, MTMR6, MTSS1, MTURN, MTUS1, MTUS2, MXRA7, MYB, MYH9, MYLIP, MYO16, MYO1B, MYO5C, MYRFL, MYSM1, MYT1, N4BP2L1, NAB1, NAGPA, NAP1L3, NAV1, NCALD, NCAM2, NCOA2, NDFIP2, NDST3, NECAB2, NEFL, NEFM, NEGR1, NELL1, NELL2, NEUROD6, NFIB, NGEF, NHS, NIN, NIPAL2, NIPAL3, NKAIN2, NKAIN3, NLK, NMT2, NOS1, NOVA1, NPAS3, NPHP1, NPPC, NPTX1, NPTX2, NPY1R, NR3C1, NREP, NRGN, NRIP3, NRP2, NSG1, NSG2, NTN4, NTNG1, NTRK2, NUAK1, NXPH1, NXPH2, NYAP2, OBSCN, OBSL1, OLFM1, OLFM3, OMG, OPN5, OPRM1, OPTN, OR14I1, OSBPL3, OTOGL, OXR1, PAK1, PAK5, PAM, PARM1, PARP8, PAWR, PCDH19, PCDH7, PCDH8, PCDH9, PCP4, PCP4L1, PCSK1, PCSK1N, PCSK2, PDE1A, PDE2A, PDE4B, PDE8B, PDGFD, PDGFRA, PDGFRB, PDS5B, PDSS1, PDZD2, PEAK1, PEX1, PEX5L, PFKFB3, PGAP1, PGM2L1, PGRMC1, PHACTR1, PHLDB2, PI4KA, PIK3R1, PIK3R3, PIP5K1B, PITPNC1, PKP2, PKP4, PLAGL1, PLCH1, PLD3, PLEKHA5, PLEKHA6, PLEKHB2, PLEKHO1, PLK2, PLOD2, PLXDC2, PLXNA4, PLXNC1, PMEPA1, PNISR, PODXL2, POPDC3, POU6F2, PPARGC1A, PPFIA2, PPFIA4, PPFIBP1, PPP1R12B, PPP1R21, PPP2R2B, PPP3CA, PRELID2, PREX2, PRICKLE1, PRKAG2, PRKCB, PRKCE, PRKCG, PRKD1, PRNP, PRSS12, PRXL2A, PSAP, PSD3, PSRC1, PTCHD4, PTER, PTK2, PTK2B, PTPN13, PTPN14, PTPN4, PTPRB, PTPRE, PTPRF, PTPRK, PTPRM, PTPRN2, PTPRO, PTPRR, PTPRT, PTPRZ1, PVR, QKI, R3HDM1, RAB15, RAB27B, RAB3B, RAB3C, RAB3IP, RAD21, RAP1GAP, RAP1GAP2, RAP2A, RAPGEF5, RARS2, RASAL1, RASGRF1, RASGRF2, RASL10A, RBM48, RBMS3, RCAN2, RCN2, REC8, REEP3, RELCH, REPS1, RERG, RET, REV3L, RFC1, RFX3, RGS4, RGS6, RGS7, RHBDD2, RIMBP2, RIMS2, RIPOR2, RND3, RNF150, RNF213, ROBO1, ROCK2, RORB, RPH3A, RPL31, RPLP0, RPS6KA2, RPS6KC1, RSPH3, RTN1, RTN3, RUNX1T1, RXFP1, RYR2, RYR3, SARAF, SASH1, SAT1, SATB1, SATB2, SCG3, SCHIP1, SCN1A, SCN2B, SEC14L1, SEC14L5, SEC24D, SEMA6D, SERINC1, SERPINE2, SERPINF1, SERTM1, SESN3, SEZ6L, SEZ6L2, SFMBT2, SFRP1, SGCZ, SGK1, SGMS1, SH3BGRL, SH3GL2, SH3GL3, SHTN1, SIDT1, SIPA1L1, SIRPA, SKIL, SLC12A2, SLC17A6, SLC17A7, SLC22A15, SLC22A17, SLC24A2, SLC2A13, SLC30A3, SLC32A1, SLC35F1, SLC35F3, SLC35F4, SLC36A1, SLC38A1, SLC38A11, SLC39A10, SLC4A3, SLC4A7, SLC5A3, SLC60A1, SLC6A1, SLC6A7, SLC7A14, SLC7A2, SLC9A7, SLC9A9, SLCO5A1, SLFN11, SLIT1, SLIT2, SMAD3, SMC6, SMIM43, SMYD3, SNCA, SNTB2, SNTG1, SORBS1, SORBS2, SORCS3, SORL1, SOX1, SOX13, SOX2, SPATS2, SPEF2, SPHKAP, SPINT2, SPOCK1, SPOCK2, SQLE, SREBF2, SRP14, SRPK1, SSX2IP, ST3GAL6, ST8SIA1, ST8SIA4, STARD13, STARD4, STAT4, STK39, STK4, STMN2, STX1A, STX2, STXBP5, STXBP5L, STXBP6, SULF1, SUN1, SUSD4, SV2A, SV2B, SV2C, SYCE1, SYCP2, SYN2, SYNDIG1L, SYNJ2, SYNPO2, SYNPR, SYT1, SYT13, SYT17, SYT7, SYTL2, SYTL5, TAC1, TACC1, TACR1, TAFA1, TAFA2, TANC2, TBR1, TCF12, TCF4, TCIM, TECR, TENM1, TENM2, TESC, TESPA1, TEX15, TGFB3, THEM4, THSD7A, TIAM1, TIMP2, TLE2, TLE4, TLN2, TM7SF2, TMEFF2, TMEM130, TMEM132B, TMEM178A, TMEM232, TMEM255A, TMEM50B, TMEM65, TMEM74B, TMEM9, TMSB4X, TMX3, TNIK, TNNT2, TNPO1, TOX, TOX2, TPD52, TPD52L1, TRANK1, TRB, TRHDE, TRIM9, TRPC3, TRPS1, TSHZ2, TSPAN14, TSPAN2, TSPOAP1, TSPYL2, TTLL7, TTN, TTYH1, TUT4, TYRO3, UBASH3B, UNC13A, UNC13B, UNC13C, UNC5A, UNC5B, UNC5C, UNC5D, USP25, USP28, USP46, UTRN, VAV3, VIPR1, VLDLR, VPS13A, VPS13C, VPS36, VSNL1, VSTM2A, VWC2, VWC2L, VXN, WASF1, WASF3, WDR19, WSB1, WWP1, XYLT1, YWHAH, ZBBX, ZBTB18, ZCCHC12, ZDHHC23, ZEB1, ZEB2, ZFYVE16, ZNF365, ZNF385B, ZNF462, ZNF536, ZNF608, ZNF83

Column: 40246_2021_368_MOESM3_ESM.xlsx-DE-MTG-Unnamed_16
Caption: We have used single-cell RNAseq data from **3**  Additional file 3. Supplementary Tables - 4, 10, 13, 14, 17, 18, 19
Genes (1567): AACS, AAK1, AARS1, AASS, ABCA1, ABCA10, ABCA5, ABCA6, ABCA9, ABHD2, ABI2, ABLIM1, ABLIM2, ABRACL, ACADVL, ACTL6B, ACTN1, ACTR2, ADAM11, ADAM23, ADAMTS19, ADAMTS3, ADCY1, ADCY2, ADGRB3, ADGRG1, ADGRL2, AFAP1L2, AGBL4, AGTPBP1, AHI1, AK5, AKAP11, AKAP5, AKAP6, AKAP8L, AKAP9, ALCAM, ALDOA, AMIGO1, AMN1, AMZ2, ANAPC13, ANGEL1, ANGPTL2, ANK2, ANK3, ANKRD18B, ANKRD24, ANKRD27, ANKRD29, ANKRD30B, ANKRD33B, ANKRD36, ANKRD36B, ANKRD44, ANKRD46, ANKRD49, ANO3, ANXA7, AP1G2, AP1S2, AP3B2, APCDD1, APLP1, APOD, ARAP2, ARF3, ARHGAP18, ARHGAP24, ARHGAP26, ARHGAP29, ARHGAP42, ARHGAP5, ARHGEF12, ARHGEF3, ARK2N, ARL4C, ARL6, ARL6IP1, ARLN, ARMC2, ARMC9, ARPC2, ARPC5L, ARPP19, ARPP21, ARV1, ASCC3, ASCL1, ASH1L, ASIC1, ASIC4, ASXL3, ATG16L1, ATL1, ATL2, ATP10B, ATP13A2, ATP13A4, ATP1A2, ATP1A3, ATP1B1, ATP1B2, ATP2B1, ATP2B2, ATP2B3, ATP2C2, ATP5F1E, ATP5IF1, ATP5ME, ATP5MG, ATP5MJ, ATP5MK, ATP5PF, ATP6V0A1, ATP6V0B, ATP6V0C, ATP6V1A, ATP6V1B2, ATP6V1C1, ATP6V1D, ATP6V1E1, ATP6V1F, ATP6V1G2, ATP6V1H, ATP8A1, ATP8A2, ATP9A, ATR, ATRX, AUTS2, B2M, B3GALT2, B3GNT7, B4GALNT1, B4GAT1, BAIAP2, BAIAP3, BAMBI, BASP1, BBS1, BBS7, BCAN, BCAP29, BCAP31, BCAS1, BCAS2, BCHE, BCL11A, BCL6, BCO2, BDP1, BEST1, BEST3, BEX1, BEX3, BEX4, BEX5, BICDL1, BID, BIN1, BLM, BLOC1S2, BMAL1, BMP7, BMPR2, BMS1, BNIP3, BRINP3, BRK1, BRWD1, BSN, BTBD10, BTBD8, C10orf90, C11orf87, C1QL1, C1QL2, C1orf115, C1orf216, C8orf34, CA11, CABIN1, CABP1, CACNA1B, CACNA1C, CACNA1E, CACNA1I, CACNA2D3, CACNB2, CACNG3, CACNG4, CACNG8, CACYBP, CADPS, CADPS2, CALCOCO1, CALCRL, CALM1, CALM2, CALM3, CALY, CAMK1D, CAMK1G, CAMK2A, CAMK2B, CAMK2D, CAMK2G, CAMK2N1, CAMKK1, CAMKK2, CAMKV, CAMLG, CAP2, CAPRIN2, CARMIL1, CATSPER2, CBLN2, CBLN4, CCDC136, CCDC144A, CCDC171, CCDC181, CCDC191, CCDC25, CCDC28A, CCDC30, CCDC34, CCDC50, CCDC57, CCDC82, CCDC85A, CCK, CCNI, CCP110, CCPG1, CCSAP, CCSER1, CD200, CD47, CD81, CD9, CDC40, CDC42, CDH12, CDH18, CDH7, CDH8, CDH9, CDK14, CDK17, CDK5, CDK5R1, CDKL2, CDKN2D, CDS1, CELF1, CELF2, CELF4, CELF5, CELF6, CEMIP2, CENPC, CEP112, CEP15, CEP290, CEP295, CEP43, CES4A, CFAP221, CFAP298, CFAP36, CFAP46, CFAP69, CFAP91, CHAD, CHCHD7, CHD3, CHD5, CHD7, CHGA, CHGB, CHL1, CHML, CHN1, CHN2, CHRM3, CHST11, CIP2A, CISD1, CKAP5, CKB, CKMT1B, CLCN4, CLDN10, CLIP1, CLTB, CLVS2, CMAS, CMYA5, CNKSR2, CNNM1, CNR1, CNRIP1, CNTN5, CNTNAP1, CNTNAP2, CNTNAP4, COA3, COBLL1, COL11A1, COL16A1, COL20A1, COL21A1, COL24A1, COL5A2, COL5A3, COL9A1, COL9A2, COL9A3, COPRS, COPS2, COPS9, CORO2B, CORO6, COX4I1, COX6B1, COX6C, COX7A1, COX7A2, COX7C, COXFA4, CPEB1, CPLX2, CPNE4, CPNE6, CPNE8, CPNE9, CRACDL, CREB5, CREG1, CREG2, CRELD1, CRIP2, CRYM, CSE1L, CSPG4, CSPG5, CST3, CTNNAL1, CTSA, CTSO, CTTNBP2, CUX2, CWC22, CX3CL1, CYB561, CYCS, CYFIP2, CYP2C8, CYP2J2, CYP4X1, CYRIA, DAAM1, DAPK1, DBI, DCAF6, DCLK1, DCTN1, DCTN3, DDR1, DDRGK1, DDX17, DDX24, DELE1, DEMA1, DGKB, DGKG, DGKZ, DHDDS, DIRAS2, DKK3, DLG2, DLGAP1, DLGAP2, DMTN, DNAAF11, DNAH6, DNAH7, DNAJA1, DNAJB14, DNAJC6, DNER, DNM1, DOC2A, DOCK1, DOCK10, DOCK3, DOCK4, DOP1B, DPH3, DPY19L1, DPYD, DPYSL2, DRC11, DSCAM, DSEL, DSTN, DTWD1, DYNC1H1, DYNC1I1, DYNC1I2, DYNC2H1, DYNC2LI1, DYNLL1, DYNLRB1, DYNLT3, DZIP3, EDIL3, EDNRB, EFCAB6, EFHD2, EFNA5, EFNB3, EFR3B, EFS, EIF1, EIF3A, EIF4A2, EIF4E3, ELAPOR1, ELAVL2, ELL2, EMID1, EML6, ENC1, ENO2, ENPP5, ENTPD3, ENY2, EPB41, EPB41L1, EPB41L2, EPB41L3, EPB41L4B, EPHA3, EPHA4, EPHA5, EPHA7, EPHB6, EPHX4, EPN2, EPS15, EPS8, ERBB3, ERC2, ERICH3, ESCO1, ETS2, FABP3, FABP7, FAHD2B, FAIM2, FAM135B, FAM161A, FAM171A1, FAM171B, FAM227A, FAM81A, FAR1, FBXL17, FBXL2, FBXO32, FBXO34, FBXO44, FBXW7, FDFT1, FDX2, FERMT1, FGF13, FGFR1, FGFR3, FHL1, FILIP1L, FKBP1B, FKBP3, FMN1, FMN2, FNBP1L, FOCAD, FOXN2, FOXP1, FRAS1, FRMD4A, FRMPD4, FRRS1L, FSD1, FSD1L, FSIP1, FSTL5, FTH1, FUT9, FXYD7, FYRD1, FZD3, GABARAPL2, GABBR2, GABRA1, GABRA2, GABRA4, GABRA5, GABRB1, GABRB2, GABRB3, GABRD, GABRG1, GABRG2, GABRG3, GAD2, GAL3ST4, GALNT10, GALNT11, GALNT17, GALNT18, GALNT9, GAP43, GAPDH, GARNL3, GAS2, GAS6, GAS7, GASK1B, GATM, GCA, GCC2, GDA, GDI1, GFOD1, GGCT, GGNBP2, GHITM, GIT2, GLIPR1, GLS, GLS2, GMFB, GNAO1, GNAS, GNB5, GNG3, GOLGA4, GOLGA7B, GOLGB1, GON4L, GOT1, GPATCH8, GPC1, GPD1L, GPHN, GPNMB, GPR158, GPR22, GPR37L1, GPRASP1, GPRC5B, GRAMD2B, GRB14, GRIA1, GRIA4, GRID2, GRIK1, GRIK2, GRIN1, GRIN2A, GRIN2B, GRIN3A, GRIP2, GRK3, GRM1, GRM3, GSDMB, GSE1, GTF3A, GUCY1A1, GUCY1B1, GUK1, GULP1, H2AZ1, HAGH, HBS1L, HCN1, HDGFL3, HECTD2, HECW2, HERC1, HHATL, HID1, HIGD1A, HINT1, HIP1, HIP1R, HIVEP1, HIVEP2, HIVEP3, HLA-B, HLF, HMGCLL1, HMGN1, HMGN3, HNRNPA2B1, HOMER1, HOOK1, HOPX, HPCAL4, HPRT1, HRH2, HSF4, HSP90AA1, HSP90AB1, HSPA12A, HSPA4L, HSPA8, HSPH1, HTR1F, HTR2A, HTRA1, ID2, IDH3A, IDS, IFI44, IFT122, IFT172, IFT38, IFT57, IGSF8, IL17RB, IL1RAP, IL1RAPL2, INA, INPP4A, INPP4B, INPP5F, INSYN2A, INTU, IPCEF1, IPO5, IPO7, IQGAP1, IQSEC1, IQSEC3, IRAG2, IRF9, ISCU, ITGAV, ITGB1BP1, ITGB8, ITM2C, ITPR1, ITPR2, ITPRID2, ITSN1, ITSN2, JAG2, JAKMIP1, JAKMIP2, JPH1, KALRN, KANK1, KAT2B, KATNAL1, KCNA3, KCNAB2, KCNB1, KCNC1, KCNC2, KCNH1, KCNH3, KCNH7, KCNH8, KCNIP2, KCNIP4, KCNJ10, KCNJ16, KCNJ3, KCNJ9, KCNK1, KCNMA1, KCNMB2, KCNMB4, KCNQ3, KCNQ5, KCNT1, KCNV1, KDM4C, KHDRBS2, KIAA0319, KIAA0513, KIAA0825, KIAA0930, KIAA1549L, KIF13A, KIF1A, KIF21A, KIF21B, KIF3B, KIF5C, KIFAP3, KIFC2, KITLG, KLC1, KLF12, KLF9, KLHDC3, KLHL12, KLHL2, KLRC2, KMT2A, KNDC1, KRAS, KRT222, KSR2, L1CAM, LAMA4, LAMB1, LARP1B, LDB2, LDHA, LGALS8, LGI1, LGI4, LHFPL3, LIMA1, LIMCH1, LIN7A, LINGO2, LMBRD2, LMF1, LMLN, LMO3, LMO4, LMO7, LMTK2, LNPK, LONRF2, LPCAT4, LPGAT1, LRFN5, LRP1, LRP4, LRRC4C, LRRC8B, LRRIQ1, LRRK2, LRRN1, LSM11, LUZP1, LUZP2, LYSMD2, LZTFL1, MACIR, MAGI2, MAL2, MAML2, MAN1A1, MAN1A2, MAN2A1, MAP1A, MAP1B, MAP1LC3A, MAP1LC3B, MAP2K1, MAP3K1, MAP3K9, MAP4K5, MAP6, MAP7, MAP7D2, MAPK8, MAPK9, MARCKSL1, MAST1, MAST3, MATN2, MBNL2, MDH1, MEF2A, MEF2C, MEGF11, MEIS3, MET, MGAT4A, MGAT4C, MGAT5B, MICAL2, MICOS10, MIS18BP1, MLIP, MLLT11, MLXIPL, MMP16, MNAT1, MOAP1, MOCS2, MOK, MORF4L2, MPHOSPH8, MPHOSPH9, MPP7, MPPED1, MPZL1, MRFAP1, MRPL41, MRPL51, MRTFB, MSH2, MSRA, MT-CO1, MT2A, MT3, MTR, MTSS1, MTSS2, MTURN, MTUS2, MYCBP2, MYH10, MYH9, MYO10, MYO15B, MYO1B, MYRIP, MYT1, MYT1L, NACC2, NAGPA, NAP1L1, NAP1L2, NAP1L3, NAP1L5, NAPB, NARS1, NAV1, NBEA, NCDN, NCEH1, NCKAP5, NCOA7, NCR3LG1, NDFIP1, NDFIP2, NDRG2, NDRG4, NDST3, NDUFA1, NDUFA10, NDUFA5, NDUFB10, NDUFB8, NECAB1, NEDD4L, NEDD8, NEFL, NEFM, NEGR1, NEIL1, NEK10, NELL2, NETO1, NEU4, NEUROD6, NFE2L1, NFIA, NFX1, NGEF, NGRN, NHP2, NIN, NIPAL2, NIPSNAP3A, NIPSNAP3B, NISCH, NKAIN2, NKAIN4, NKX2-2, NLGN3, NLK, NME5, NMNAT2, NMT2, NNAT, NOP58, NOS1AP, NOTCH2, NOVA1, NOXA1, NPTN, NPTX1, NPTX2, NPTXR, NPY1R, NQO2, NR2F1, NREP, NRG3, NRIP3, NRSN1, NRXN3, NSD3, NSF, NSG1, NT5E, NTM, NTNG1, NUAK1, NUCB2, NUDC, NUDCD3, NWD2, NXF1, NYAP2, OAZ1, OCIAD2, ODF2L, OLFM1, OLFM2, OLFM3, OLIG1, OLIG2, OPALIN, OPHN1, OPRM1, OPTN, OR14I1, OSBPL1A, OXR1, P4HTM, PACSIN1, PAFAH1B1, PAK1, PAK3, PALM2AKAP2, PARM1, PASK, PATJ, PCDH15, PCDH8, PCLO, PCNT, PCP4, PCSK1, PCSK2, PDE10A, PDE1A, PDE1B, PDE2A, PDE4B, PDE4D, PDGFRA, PDIA2, PDK3, PDLIM5, PDP1, PDS5B, PDXK, PDXP, PDZD2, PEA15, PEBP1, PEG3, PEX5L, PFDN5, PFKM, PFKP, PFN2, PGAP4, PGBD5, PGK1, PGM2L1, PHACTR1, PHACTR2, PHF3, PHKG2, PHLDA1, PHLDB1, PHLDB2, PHLPP2, PHTF1, PHYHIP, PI4KA, PIK3R1, PIN1, PIP4K2C, PITHD1, PJA2, PKD1, PKIG, PKM, PLAGL1, PLAT, PLCB1, PLCE1, PLD3, PLEC, PLEKHA1, PLEKHA5, PLEKHB1, PLEKHB2, PLEKHH2, PLK2, PLLP, PLPP3, PLPP4, PLPPR1, PLS3, PLXDC1, PLXNA2, PLXNA4, PLXNB1, PLXNB3, PMP2, PNMA1, PNMA2, PNMA3, PNMA8A, POLQ, POLR2I, POMP, PON2, PPFIA4, PPFIBP2, PPIP5K1, PPM1E, PPM1H, PPM1L, PPP1R12B, PPP1R13B, PPP1R3E, PPP1R9A, PPP2R2C, PPP3CA, PRDM2, PRDX3, PRDX5, PREPL, PREX2, PRKACB, PRKAR2B, PRKCA, PRKCB, PRKCE, PRKCG, PRMT8, PRNP, PRRG3, PRRX1, PSD2, PSMC3, PTCHD1, PTCHD4, PTER, PTGDS, PTK2, PTK2B, PTN, PTPN11, PTPN2, PTPN3, PTPN5, PTPRA, PTPRB, PTPRK, PTPRN, PTPRR, PTPRZ1, PUM3, PXDN, QDPR, QKI, R3HDM1, R3HDM2, RAB11FIP4, RAB15, RAB31, RAB3B, RAB3C, RAB3GAP1, RAB3IP, RAB40B, RAB6B, RABEP1, RAC1, RALYL, RANBP2, RAP1GAP2, RAPGEF2, RAPGEF5, RAPGEF6, RAPGEFL1, RARRES2, RASA2, RASAL1, RASGEF1A, RASGRF1, RASGRF2, RASGRP1, RASL10A, RBFOX1, RBFOX2, RBFOX3, RBM33, RBM48, RBX1, RCAN2, REEP1, REEP5, REPS1, RESF1, RETREG1, REV3L, REX1BD, RFTN1, RGCC, RGL1, RGS4, RGS6, RGS7BP, RHBDD2, RHOBTB1, RIC8B, RIMBP2, RIMS1, RIMS2, RIMS3, RIN2, RIPOR1, RIPOR2, RLF, RNF11, RNF19A, RNF207, RNF217, RNF6, RNF8, RNPC3, ROBO2, ROCK2, ROGDI, RORB, RPGRIP1L, RPH3A, RPL13, RPL14, RPL19, RPL21, RPL26, RPL3, RPL31, RPL32, RPL34, RPL35A, RPL37A, RPL38, RPL7, RPP14, RPS12, RPS14, RPS17, RPS18, RPS19, RPS20, RPS27, RPS27A, RPS6, RPS6KA2, RSBN1, RSRP1, RTF1, RTKN, RTN1, RTN3, RTN4, RUFY2, RUNDC3A, RUNDC3B, RUNX1T1, RXFP1, RYR2, RYR3, S100B, SAFB2, SAMD12, SANBR, SAP18, SAPCD2, SAT1, SATB2, SCAI, SCD5, SCG2, SCG5, SCN1A, SCN2A, SCN2B, SCN3B, SCN8A, SCOC, SCRG1, SCRN1, SDC3, SEC14L5, SEC16A, SELENOW, SEMA4A, SEMA4F, SEMA5A, SEMA6A, SENP7, SERINC1, SERINC3, SERINC5, SERPINE2, SERPINF1, SERPINI1, SESN1, SESN3, SETBP1, SETD2, SETD5, SETX, SEZ6, SEZ6L, SEZ6L2, SFPQ, SH2D5, SH3GL2, SH3GL3, SH3PXD2A, SHANK2, SHOC2, SHTN1, SIDT1, SIPA1L1, SIRPA, SIRT5, SKAP2, SKIC3, SKP1, SLC12A2, SLC12A5, SLC13A3, SLC16A14, SLC17A6, SLC17A7, SLC1A2, SLC1A3, SLC24A2, SLC24A4, SLC25A14, SLC26A4, SLC2A3, SLC30A3, SLC35F3, SLC35G2, SLC38A11, SLC39A10, SLC4A10, SLC4A8, SLC60A1, SLC6A1, SLC6A15, SLC6A17, SLC6A7, SLC7A14, SLC8A2, SLCO3A1, SLF1, SLIRP, SLIT1, SLIT2, SLU7, SMARCA2, SMIM17, SMIM43, SMOC1, SMYD2, SNAP25, SNCA, SNCB, SNRPD2, SNU13, SNX10, SNX22, SNX3, SNX32, SOCS5, SOD1, SOHLH1, SORBS1, SORBS2, SOX10, SOX13, SOX2, SOX4, SOX6, SOX8, SPAG5, SPAG9, SPARCL1, SPATA6, SPATS2L, SPEF2, SPHKAP, SPINT2, SPOCK2, SPP1, SPRY4, SPTAN1, SPTBN4, SQSTM1, SRCIN1, SRGAP3, SRPK1, SRPK2, SRRM1, SRRM3, SRRM4, SRSF6, SS18L2, SSBP1, SSTR2, SSU72, SSX2IP, ST6GALNAC5, ST8SIA3, STARD13, STAT4, STK25, STK32A, STK36, STK38, STMN1, STMN2, STMN3, STRBP, STX1A, STX2, STX3, STXBP1, STXBP5L, SULF2, SULT4A1, SUMO1, SUMO3, SV2A, SV2B, SVOP, SYBU, SYCE1, SYN1, SYN2, SYNE1, SYNGR3, SYNJ1, SYNJ2, SYNJ2BP, SYNPO2, SYNPR, SYP, SYT1, SYT13, SYT16, SYT4, SYT5, SYT7, SYTL2, TACC1, TAF1D, TAFA2, TANC1, TAOK3, TARBP1, TASP1, TBC1D30, TBC1D9, TBR1, TCEAL2, TEK, TENM1, TENM2, TENM3, TENM4, TERF2IP, TESPA1, THBS2, THBS3, THBS4, THOC7, THRB, THUMPD1, TIMM17A, TLK1, TLN2, TM6SF1, TMEFF2, TMEM130, TMEM132B, TMEM14A, TMEM151B, TMEM178A, TMEM205, TMEM232, TMEM242, TMEM25, TMEM59L, TMEM67, TMEM70, TMOD3, TMSB10, TMSB4X, TMTC1, TMTC3, TNFRSF25, TNK2, TNNT2, TNR, TNS2, TOMM20, TOMM5, TOMM7, TOP6BL, TPD52, TPGS2, TPI1, TPM3, TPPP, TPT1, TRAF4, TRAF6, TRANK1, TRB, TRHDE, TRIB2, TRIM23, TRIM36, TRIM37, TRIM44, TRIM9, TRMT11, TRMT9B, TRPM2, TSC22D4, TSHZ2, TSPAN13, TSPAN5, TSPYL1, TSPYL2, TTC1, TTLL7, TTN, TUBA1B, TUBA4A, TUBB2A, TUSC3, TXLNG, TXN, TXNL4A, UBAP1L, UBC, UBE2B, UBE2V2, UBE2W, UBE3A, UBL5, UBQLN2, UCHL1, UGCG, UGP2, UGT8, ULK3, UNC13A, UNC13B, UNC13C, UNC45A, UNC5A, UNC5D, UNC80, UPP1, UQCR10, UQCRB, UQCRH, URGCP, USP11, USP14, USP24, USP53, VAMP2, VCAN, VCF1, VCL, VEGFA, VEZT, VGF, VIPR1, VPS13A, VPS13D, VPS35, VRK1, VSNL1, VSTM2A, VWA5B2, VWC2L, WASF1, WASL, WDR19, WDR47, WDR54, WDR7, WIPF2, WNK1, WNK2, WNT10B, WSB1, WSB2, WSCD1, XRCC5, XYLT1, YJEFN3, YPEL2, YPEL3, YPEL5, YWHAB, YWHAG, YWHAH, YWHAZ, ZBBX, ZBTB11, ZBTB18, ZBTB20, ZBTB38, ZC3H13, ZCCHC24, ZDBF2, ZDHHC11, ZDHHC23, ZFHX4, ZFP36L1, ZFYVE21, ZFYVE27, ZMAT2, ZMAT4, ZMYM5, ZNF106, ZNF273, ZNF331, ZNF337, ZNF382, ZNF385B, ZNF462, ZNF519, ZNF540, ZNF667, ZNF706, ZNF91, ZRANB2, ZSCAN31, ZYX
